Paper: PMC11519788
Gene lists read by software from the paper's tables and supplementary files (Rummagene). Names were converted to human gene symbols, whatever the organism studied; row order is not kept.

Column: thnov14p6543s1.pdf-3-ACTB
Genes (34): CCL25, CCL23, CCL3, CCL15, CXCL2, CXCL13, CXCL1, CCL2, CXCL5, HIF1A, CCL8, CCL24, CCL21, CXCL11, CXCL12, CD14, CSF1, CCL22, CCL11, CCL19, CCL13, IL15, CXCL10, CCL5, CCL20, CCL27, IL11, CXCL9, FAS, CCL1, CX3CL1, CXCL6, CCL4, CXCL16

Column: thnov14p6543s1.pdf-4-IL-1ra
Genes (10): PARP14, VEGFA, IL22, IL7, SERPINB9, TNF, SOX2, IL6, VEZF1, SPOP
